Source: Rummagene, which extracts columns of genes from supplementary tables. Genes are given as human symbols even where the study used another organism, and not in the table's order.

Genes (10): IGFBP2 CD163 CXCL3 HMOX1 IL1B FABP7 CXCL8 CHI3L1 IGFBP5 MT3
Column: 13073_2023_Article_1207.pdf-84-Unnamed_1

Genes (1607): TRPA1 CGN FAR2 POLR1G JADE3 FLNB TUSC3 RASL11B B4GALT5 FAIM2 SEC23A WDR6 NEDD4L SCN3A SLA CCNI MAX PDE10A GNAQ CACNB1 RTN4RL1 PREPL CPNE7 STOML1 MPP3 CDK14 ST8SIA2 TRHDE RAB40B COL6A1 RIC8B CAMKV TRHR PIP5K1C ACTR3B EFNB2 CITED2 CISH KDM2B KHDRBS3 NAP1L3 CSRP2 DRD1 KHDRBS2 CCNT2 MOXD1 RELN KCNMA1 PKIA SYNE1 ABTB3 NUCB2 DNAJC5 NPRL2 FAT4 BCL11A LMO4 TSR2 DYRK2 TMEM179 MSC ADGRA1 TUBB3 RGS8 SLC9A5 SH3YL1 ZFAND5 VKORC1L1 MPPE1 KCNF1 SEH1L NDUFA10 XKR4 BASP1 SLC25A14 GDAP1L1 DSP HTR1B CNNM1 MAPT TRIM66 ZMYM2 SLC12A5 CNTN4 IDH3A LHFPL5 SYT13 AFF3 STX3 SLC17A7 EHBP1L1 FBXO45 SMOC2 NANP PPM1E CBLN4 SRGAP2 IL1RAPL2 HERC1 NECAB3 EEF1A2 GDA NICN1 SLC7A1 ELAVL2 ITSN1 PLCL2 SETD4 GNB5 CRMP1 GRIA1 ARHGDIG GPR6 CAMK4 RUNDC3A GLCCI1 CHORDC1 NANOS1 RBFOX2 SYNJ1 PHTF2 SIDT1 PSIP1 CYGB NEURL1 SS18L1 NALF2 STK32C RNF157 LMBR1 FBXO9 ACHE ARK2C PCSK5 TTR TTC19 RAPGEF2 DNM1 TBC1D24 LGI1 IFNGR2 FXYD5 PRKCB SV2B ST8SIA6 NTS ACKR1 TRAPPC6B MMP17 CDHR1 ARMCX3 THOC1 SERPINI1 DLG4 SGSM1 SEZ6L2 PPP2R5E LANCL2 GRAMD1B UBE2O TRPC1 BHLHE22 UBE2J1 NETO2 GNAL GABPB2 RPL23A NRIP3 CABP1 SNAP91 ARAF KIF3A OPRL1 RASGRP2 SERTAD4 LMO7 TMEM158 ITPR1 ADSS2 MGAT4B ZNF318 CDKN2D AAK1 DLGAP4 KLHL23 USP46 SLITRK4 UNC13A SLC60A1 FADS3 WAC PDS5B USP34 NPAS4 PLS3 GFOD2 EPM2AIP1 HPCAL4 RERG CYS1 MYCN SLC7A8 ANXA7 USP29 CACNA2D3 FABP3 CSNK1G1 KCNB1 HNRNPD CDH13 NPR3 CYP26B1 PDIK1L GRK6 SMYD5 HTR2C GRIP1 LRRTM3 PRPS1 STMN2 PRKAB2 PTPN3 CALB1 ERGIC2 LIMK2 RYR2 COIL SNCA MAP2K4 NEFH TSPAN13 CAMK1D EPC2 THBS2 OSBPL5 ADAM12 TRAFD1 ECEL1 SLC1A6 RUFY3 GPRIN3 NOL3 ST3GAL5 TACC2 BAIAP3 SYT4 NAP1L2 SAMD12 RABGEF1 RAB6A CHM BEX2 MOB4 DCLK1 SLC39A10 STX1A NAV3 GABARAPL1 KCNS2 STXBP5L HSPA12A TSHZ3 COBL MKRN1 ARHGAP20 FBXO11 TRANK1 ATF2 RAB11FIP5 SLC7A3 NCK2 ITPKA PLCH1 KCNT2 LRRC4C TUBG2 HPCA KLHL12 PRKCE CELF6 OLFM1 SYNGR3 SLC7A14 ITFG1 HERC3 DLG3 MAPRE2 TMEM87B PPP3CB ZCCHC10 TNNC1 CMAS PLA2G15 WDR17 SSX2IP FRMD3 RND1 GABRG2 GUCY1A1 SGIP1 FOXG1 INPP1 SP8 SLC4A10 NRIP1 ZCCHC18 CMPK1 PITPNM1 ATP6V0C CNIH3 CNR1 CRYM PLCB4 HS6ST2 CREG2 HOMER1 SLC30A3 SLC35F4 MMP24 SYT16 ZDHHC23 GFRA2 CAMK2B DCUN1D5 PRKAR1B SLC2A3 CNTNAP4 ITGA3 CRH SOSTDC1 PNOC GMCL1 LONRF2 CIAPIN1 NARS1 GRIN1 USP12 PLVAP CELSR2 VIP SLC6A7 ATP2A2 DNAJB5 NEUROD6 HDGFL3 NAGK PDXP CHCHD4 HTR3A HARS2 ATP10D EBF1 HK1 TCF20 FGD5 CCDC106 TBPL1 CDC42 TRIM46 MBD5 ST6GAL2 NSF ACTR3 ELOC CHD3 NAPG PSD TMEM121B SPIN1 PARP6 ZCCHC12 SUB1 SYT1 TSPOAP1 LHX9 TBC1D25 ADD2 SSTR4 RIMS1 C2CD2L ATXN1 CD99L2 ADGRL2 CDH8 RASSF3 MKRN3 INHA TACR3 DPYSL5 AJAP1 TOMM70 KCNQ5 R3HDM1 PPP1R14C NPTXR CDKL2 LRCH1 RHOV SLIT3 LDB2 OLFM2 NAT14 TRPC4 CTXN1 RPL15 TRPC5 KCNK12 NTRK2 DGKZ ZIC1 CADPS CCL4 THSD7B SLC9A6 ATL1 SYNDIG1L VAMP2 NXPH1 CNTN3 SMARCA2 ASXL1 RAB3C SATB2 AMPH SSTR2 LINGO1 CLIP1 RASSF5 EID2 AKAP6 ARFIP2 RLF RTN1 ARG2 IFT88 USP15 TTC7B DLAT CROCC ATP6V1C1 CGREF1 MAPKBP1 DDN USP11 RPH3A USP13 ISL1 OGFRL1 COL19A1 ETS2 CELF5 JPH4 FCHO1 PEG3 PLXDC1 DENR DCAF6 CCK SIPA1L1 PAIP1 TMEM169 MATK PCLO TIPE1 MYH10 RIMS3 CACNA1H ANK1 ERC2 PPP3R1 RAB3A ZMAT4 MAPK8 LST1 REEP2 KCNT1 GNAZ LRRTM1 GNE PIGQ BEX1 MAF SAE1 VSTM2A CNTN6 KCNIP2 MYH3 VSNL1 MAGEE1 NEMF LRP11 RASGEF1C ZRSR2 UBE3C CACNG2 ADAR MAPK11 SYNPO PPA1 OCIAD2 HPCAL1 SHANK3 SUGP2 RPS6KA2 DSEL ARPP19 RBFOX1 FST THY1 LRRC3 PTEN SNX10 BACE1 DPP10 JPT1 TRIM32 CAMK2D KIF5C SVOP RASGEF1A PDE4D PAPPA2 PPP2R5C FLRT3 DUSP8 PLXNC1 GRM2 GOLT1B KIF3B RAB3IP FOXP2 DMXL2 RANGAP1 SF3A1 NEGR1 OLFM3 ST8SIA3 CDH15 HCRTR1 S100A10 APPL1 CCDC71 GAP43 CBARP VPS45 SLC24A3 KCND2 TASP1 ATG9B PRRG3 GJA9 HPRT1 RNF11 CDK5R1 BRSK2 RIN1 MOAP1 PRICKLE2 SETD5 SP4 TMED8 RAP1GAP2 CCDC120 GABARAPL2 IPO4 KIF2A PCBP2 PLCXD2 CERS4 JAKMIP2 MAP3K9 TSPYL5 RHBDL1 SPOCK3 SLC66A2 STC1 PRKAR2B KLF16 KLF5 PDZD4 PTPN5 TSPYL1 ACSL5 SMARCA1 TLN2 PAQR9 PAPOLG GRP HABP4 SH3GL2 RGS11 B4GALT6 PRPF31 PCNX1 NECTIN3 HS3ST2 CNKSR2 SCN4B CHODL ARPP21 SH3RF3 CACNA1E ARHGAP15 DEF6 PWP2 PTPRN2 CRHBP EGR4 TSNAX RBM43 JPH3 SNRPD3 WDR77 TTC9B RPS15A NPTX1 PRPH REPS2 EPHA3 SCG2 RHOF TRIM3 CACNA2D1 BAG4 PLXNA2 SLC6A17 YME1L1 FEZF2 DCAF7 B4GALNT1 TIMP2 FIBCD1 LPL STAU2 TRIM37 IVNS1ABP FHL2 CLIC6 FHOD3 CRHR1 DNM3 RNF217 HS3ST5 SERGEF SLC2A6 PACSIN1 AP3M2 GLE1 ASIC2 PMAIP1 TAMALIN RYR3 NCEH1 AP2M1 TMEM35A LIN7B SLC17A6 SEMA3A MGST3 GRIK1 IKZF4 RGS4 MLLT11 GPRASP1 PLD3 PALM2AKAP2 NSG2 CBLN2 PGM2L1 RGS10 CALN1 COL6A3 TMEM130 RPRML DOK4 CHGA CAMK1G FGF9 PLCXD1 MAP6 CCDC32 TRPV2 BCAS2 RAB15 WNT4 BSN WDR54 ARHGAP6 DYNC1I1 ATP2B1 AGAP3 GPRIN1 CDKN1A PIP4K2B TSPAN5 SST LYSMD4 KCNIP4 CAMTA2 PSMC6 ZSWIM1 SEMA3E GABRA1 SESTD1 FLRT2 ADCYAP1 NDRG3 MACROH2A2 PITPNM3 NPY1R GREM2 TENM1 EPHA4 SLC25A12 ARHGEF7 PODXL2 ADGRG2 ARHGAP25 FBXO41 KCTD8 NR4A2 ATP5IF1 NCS1 PTPRR NPTX2 RASGRP1 RBBP6 WASF1 GPR26 SLITRK1 PCDHB7 UCHL5 UBE3A KLHL1 TNRC6C PNMA1 ANKRD12 SLC25A22 SRPK2 INPP4A ICAM5 ADCY5 MPPED1 CALM2 FRAT2 HCFC1 EPHA8 PDZD2 GPSM1 AMN CHL1 VWC2 CDKL1 CACNB3 GSPT2 GPR39 CYB5R1 TSHZ2 EID1 MAP3K5 FKBP3 VDAC3 YWHAB UAP1 DCX ZBTB10 YTHDF1 MYO9A HS6ST1 RTN4RL2 CADPS2 HTR7 KCNAB1 EPHB6 BLOC1S6 CALB2 AKT3 BDNF RHOBTB1 FKBP1B FGF14 DBN1 CARD10 ARRB2 RBBP7 HKDC1 LRRTM4 AP1G1 KALRN KIFAP3 SEZ6 WDR37 CXADR IQSEC2 VGF GDI1 ARHGDIB MEF2A SOCS2 XPR1 SLC8A1 KL NCALD EFNA5 PPP2R2C PIP5KL1 NDRG4 PANX2 SPINT2 PLK2 CHMP2B KCNQ3 CPLX2 ABLIM1 EVL XKR6 ARMCX2 CORO1A SLC7A2 CX3CL1 G3BP2 TRO MTMR9 RNF19B PTGS1 ZNRF2 PCMT1 PRDM8 RAB27B PRSS12 DENND2A EFNA3 MARK1 SLC32A1 CEND1 LYPD1 CLDN2 BID NOCT HCN1 TMEM132A ACVR1B OPN3 SEMA3C USP14 NXPH3 TPM3 B3GALNT1 MCF2L MAPK1 FBXO7 C1QTNF4 OTUB1 KCNC2 NSG1 CACNA1B TMEM41A PRKAA2 RAC3 RIMBP2 FOSL2 PPFIA4 PXYLP1 BRAF C1QL3 CACNB2 COPG1 LRFN5 IMPDH1 AGTPBP1 ENO2 RGS17 B3GALT2 CHRNB2 CACNA1A LRRN2 SLIT1 SLC7A4 OSBPL6 TAB3 NCAM1 SSBP2 C1QTNF2 ADARB1 SYNJ2BP CAMTA1 KCNJ9 GGA2 B4GALNT4 ISLR2 TBR1 PJA2 NRSN1 MEF2C FOXJ3 XRN1 DISP2 GJA5 RAB3D NRSN2 NPNT NUP58 SYN2 WDR48 LRRC24 OGN MN1 MAPK10 CYB561 LGI2 SMS KCNA4 SUSD2 RAB26 VAV2 FGF13 BAIAP2 ST8SIA4 BBS5 PEX5 LCK NPY5R HSDL1 MAP3K12 ATP6V1B2 OLA1 ZBTB11 RUSC1 KCNMB4 RNF14 LY6H DGKE SFRP4 NUB1 BRD8 RGS9 MADD TBC1D9 SLF1 YPEL1 SLC36A1 KCNH1 TRPC3 TMEM74 GOT1 CACNA1G NALCN CYP46A1 GRB10 RAB3B GPR83 ADCY7 HACE1 CD24 LCMT1 PDP1 PTPRN PRKACB NMNAT2 NNMT FYTTD1 ACTL6B RHOT1 CLSTN2 TH DOC2A USP7 TMEM183A PCSK2 PPP1R11 ARPC3 TNKS2 KRT73 ATP10A EPHB2 MARVELD1 GPR88 REM2 CALM1 UBE2V2 RAPH1 ARMC8 RTN4R PNMA2 MCTS1 RBP4 ARMC6 DIRAS2 SPPL3 USP43 ANKRD13D TCEAL3 GNB1 GABRA3 MAPK8IP2 CBX6 WIPF3 HECW1 PRPS2 GAD2 SGPP2 SPTBN4 CCNC UBE2W NTSR1 HSBP1 GIGYF2 TNIK BTBD10 NFATC2 TMOD3 SCN8A RTF1 RESP18 NDEL1 NIPSNAP1 SLCO5A1 MGAT5B IQSEC3 DPF1 FLOT2 DHX57 BYSL SACS SYT5 DLEU7 ARMCX4 MAST1 KCNA5 NABP1 RNF187 NRN1 SCN1A PCDH8 TMEM181 GSK3B PCDHB16 SYNM GEMIN6 EPHA5 ELAVL4 CD200 NRG3 GARNL3 SMARCAL1 SULT4A1 DKKL1 IRGQ GTF2H5 ATP6V1A TTC3 CPLX3 USP9X FRY RGMB LMTK2 CASD1 SCN3B NOL4 VASH2 TRIM33 LEFTY2 PCDHA4 GAD1 MAP4K5 CPNE8 NECAP1 MTMR4 PACS1 KCNV1 SHOC2 DCAF12L1 CHD5 OTUD7A PIGK GRM7 NAP1L5 GDAP1 MYADM PTBP2 STXBP1 LSM11 RAD23B GRM5 SLC10A4 DLX1 RASGRF1 ATP6V0A1 SOD2 MYO1B PDLIM7 BOK GAB2 RFXAP CRIM1 CALY CHN1 FILIP1 EPHA7 GABRB3 ENC1 CELSR3 ZMYM3 KIF3C RAB6B CAMK2A FBXO25 FBXL16 ATP1A3 CAPRIN1 ADCY1 CHAC1 KLHDC8A DDX5 RAMP3 GNG3 PTGER3 MCTP1 SYNRG KIFC2 MEF2D CHCHD6 LIMD2 GRIA4 GRIA3 NRXN3 SSBP3 HIPK3 DAPK1 UBE2Z ACVR2A OSBPL3 RANBP6 DTL YWHAG NPY SYN1 CDH7 SNRPN ISYNA1 ZBTB45 TMSB10 NOVA2 GCNT2 BEAN1 CBLN1 NR4A3 PPP1R13B RGS19 CAMK2N2 KLHDC2 CTU1 SPOCK2 TUBB UGCG CACNB4 ALDH1B1 ADARB2 CALM3 PGAM5 TRPM2 CHRM1 CERS6 MYO5B HAS3 GNG13 FANK1 SLC4A3 AR NELL1 HOOK1 ELMOD1 DLG2 COL8A1 PCDHA11 ACO1 TIAM1 SLU7 PLXND1 IGF1 TUBA1B ASPH ESRRG PREP GPR22 DCAF5 CELF4 SORBS2 CPEB3 PRMT2 NAPB RSPO2 TENM2 L3MBTL3 CDH9 ZMYND19 ASNS HIVEP3 RPL23 PITPNA RABGAP1L EGR3 ASAP1 PPM1H NXPH2 HIVEP2 NETO1 PTHLH ENTPD4 CCBE1 CXCL12 PBX2 CSNK1E KCNJ3 KCNC1 CELF1 PRRT3 NIP7 PCDHA1 DR1 PDE1A CARTPT PDGFB RHEBL1 LRRC3B RAB14 SSTR3 ATRNL1 UNC5D EIF1AY SYNPR KCNAB2 CALCA DOC2B FBXL2 TLN1 RBMS3 PPP1R12B SPATA2L ATP6V1G2 YPEL4 FBXW7 SULF1 PPFIA2 CPLX1 PGR SNAP25 CAMSAP1 KCNH2 VPS13C PPM1A CPNE6 ACOT9 PCDHB3 NFX1 USP33 ETV6 RWDD2A ATP2B3 CHRNA7 MAL2 TNPO2 UBE2B SMPD3 NTF3 RUFY2 APBA1 JAZF1 NCDN RPS20 ERC1 STMN3 NCOA7 TBCA ZBTB14 RUNX1T1 ATP6AP2 KLC1 ST8SIA1 SFXN3 PPARGC1B ACSL4 DGKG PHF13 ZYG11B CACNG5 PRKCH REEP1 TM6SF1 THUMPD1 R3HDM2 KRT222 KBTBD7 CPNE5 RBM24 COX6A2 BBS1 CHGB INA LMO3 PIM2 SLC6A15 PTPRK PTK2B SGTB CSTF3 DPP6 GPR135 GPR61 ARMCX1 GABRA5 FOXP1 VEGFD AP2B1 SYP TRPM4 ARID4A WDR47 PAK6 MAT2A FXYD7 TMEM64 PRMT8 RAB9B FBXW9 EIF4A2 DPYSL3 ARMC9 GLRA2 GNL3L KCNMB2 LZTFL1 ACTN2 SLC26A4 GLCE GPR12 PPP3CA NDFIP1 DIRAS1 DCK YLPM1 LYNX1 IRS4 ABLIM3 PGRMC1 ATP2B2 SCOC SCN2A NBEA HTR5A RASL10A CCDC112 SCG5 CPNE4 MECP2 ME3 SNX16 RIT2 CD34 ADAMTS3 LMO1 DNAJB6 CRABP1 FSD1 WSB2 EGR2 SYT9 UBE2D3 NAE1 NEUROD1 RTN2 GPR85 NOS1AP PTH2R RGS2 HOOK2 DGKD CUL2 SOWAHB KLHDC1 ABCG4 NEFM SRSF7 ORAI2 PCDH19 PDE2A CYP11A1 KIT SPIN2A ANKRD50 NEXN ENSA GRIA2 EIF4E2 TES FAP STRBP ATE1 RGS7BP PPP1R1B SH2D5 STXBP5 PFKP HRK FBXO31 PKIB STK11 MSRA ATP6V1D TRAPPC5 TRIM23 PCP4 TTL ZBTB46 CELF2 L1CAM NRGN LHFPL4 MED14 PROKR2 NELL2 LRRFIP1 CLIC5 CHRNA3 BEX4 UCHL1 ATP13A2 LY6E CABLES2 NKRF CACNG3 KCNQ2 YWHAH TARDBP ARF3 TMTC4 QTMAN NUDCD3 GPATCH4 FGF12 SLC22A3 TXNRD2 RNFT2 DUSP14 TPM1 MKX EXOC6 TTC9 KLHL29 RPS6KL1 GUCY1B1 DCN SYT7 CTTNBP2 RPRM PLA2G4E TFPI DOCK3 TLK1 ABCC8 RNMT HAP1 DHPS SEC61A2 DENND3 COCH TRIM67 LRFN2 MTMR7 NDN WNT9A NFYB ZIK1 BCL11B GNG2 CLSTN1 DNAJC6 CDH22 MAGI1 ATP8A2 MYT1L ZWINT NECAB1 LSM8 ICA1 PLXNA1 SNCB FNBP1L C1QTNF12 PABPC1 TSPYL4 JAKMIP1 EGFL7 SPOCK1 ICA1L ABI2 SLC29A4 NECAB2 GBA2 AK5 EBF3 AP3B2 EML5 HAPLN4 CAMKK2 CDC42EP3 ARL15 PGBD5 MYO5A BBS4 EIF3M RXRG USP27X DGKK YWHAZ RAI14 INPP4B GMPS INPP5F KLHL8 LIN7A CNTNAP2 NSD3 TMX4 SORCS3 CDS1 FADD NPY2R CACNA1C GRM8 CAND1 CNIH2 NPTN TPTE2 PRRT1 AHI1 GABRD YKT6 DNM1L CXXC4 OXTR AP1S2 CADM3 PNCK ELP3 CDADC1 TERF2 MCUB SERBP1 AP2A2 WFS1 PRUNE1 SLC2A13 CCL27 TIAM2 PCBP3 PLCXD3 NOS1 RARB ZNF512B PCDHB12 MYL4 TTLL1 STMN1 SCN2B MYL6B EXOC3 SOCS7 PJA1 DNAJA1 DUSP4 PWWP2B SPRYD3 UBE2N DCLK3 TANC2 ESR1 CLSTN3 ARMC10 SNURF KLHL22 AP1S3 CCDC9 NUCKS1 IRAK1BP1 PNPO BTBD6 CCKBR RIMS4 NHLH2 TESC ATP8B2 FSTL5 SYNGR1 CTNNA2 CYP4X1 ASTN2 NEFL APAF1 MYH7 GALNT9 NTNG1 TAC1 DBNDD1 CDK17 NSMCE3 DGCR8
Column: 13073_2023_1207_MOESM2_ESM.xlsx-Cahoy_et_al-Neuron_Cahoy_et_al
Caption: of each patient with corresponding clinical and genomic features are reported in Additional file **2**  Additional file 2: Table S1. Clinical, pathological, and molecular characterization of GBM patients, and compiled Gene-signatures

Genes (1739): CHST5 GRAMD2B PCM1 DENND5A UST EIF4E3 SLC35A2 MX2 ST18 SDF4 MYT1 VAMP3 IL1RAP ALDH3A2 ATR NOL7 ETV1 SLC22A5 NCOR1 PROM1 SOCS5 EDIL3 KIF16B TMEFF2 SRFBP1 S100A3 EIF2AK3 SASS6 GCLC SYPL1 DDX54 SBDS FAR1 PDXK PCDHB10 TAB2 ATP6V0A2 CCDC89 PPFIBP2 COBLL1 LANCL1 IMMP2L H1-2 NR2C1 RAB4B ZKSCAN3 ETF1 MLH1 SLTM TMED7 SCRN3 GSS IFT140 DHCR24 DRAM2 MDM4 DERA SLC16A13 VAMP7 TDRKH PMVK RTN4 SLC45A3 MRPL14 CALU UBA6 SH3BP4 TRIP12 NEK3 DHX37 ERBIN ZFYVE27 TULP4 TMEM119 ATG4C H3-3A DEPDC5 UNC5C GALNT13 SIVA1 MPZL1 CNTD1 PLOD1 RAC1 MEIS1 ARHGEF28 CD82 CLMN MYCL IREB2 LDLRAP1 PPP1R21 FNTA MTUS1 IMP4 SLC7A6OS CDR2 RAB10 STAT1 CELA1 FBXO8 INTS7 MPEG1 RFFL SLC35A5 PRKD3 ALDH9A1 ARAF ALG14 ZZZ3 SPTLC2 HDLBP BCAR1 PIGC NISCH ARL2BP ACSL1 RAPGEF4 CDC50A EGFLAM XRCC1 HLTF AKTIP AGFG1 TRAPPC10 STX6 PCDHB15 RASAL2 NT5E PRKCZ MYO5A ZMYND8 PHC1 NFIL3 CD53 CCT4 PTBP3 MAPK3 ENPP2 CDKN1C COL9A1 SLC25A32 ATP9A AACS MRPL53 TCF7L2 FKBP15 RMND5A CEBPZ ARRDC2 ULK2 PGD TRNT1 EDEM2 TYROBP TES CREB3L2 ATP5MC2 TMEM9B ETV3 PA2G4 FOXN2 RAP1A ZBTB1 CNTN3 YME1L1 RPS6KB1 PHC2 IKZF2 PAK2 KCNJ10 TBC1D14 THAP1 TBC1D23 ARHGEF7 NOL3 IGF2BP2 COPS2 ARID4B ITGB4 SEC24A GNG8 MSH3 RPE EBP UXT H3C4 SLC12A2 CHURC1 RNF135 C1QC GAB3 NHERF2 KPNB1 SLC35E3 CSMD3 ANKS1B RAP1GDS1 PIGZ SS18 POLR2A BOLA2 RCC2 BACH2 PNO1 STEAP1 PHACTR1 RNF32 PDE7A PLCH2 TMEM134 LRRC28 DDR1 CORO7 SLC38A2 CLTA PIK3C2A ZDHHC14 TSC22D4 KNDC1 B3GALT5 GATAD2A SLC35D1 MPHOSPH6 MDM2 LMAN1 P3H1 SRI RBL2 BSDC1 REXO2 SPATA2 RPS27L COMMD1 HDAC5 SLC16A7 MBOAT1 SI SH3TC2 RBMX GTF2H1 LSM5 GMNN SHMT1 THAP2 COLEC11 PHLDA3 GCA ACLY CDC42EP1 SSNA1 ARL5A GSPT1 DGKA STAM PSMB2 PPP2R2C FAM234A SNX33 TYRO3 CNP PPM1D TCTA TMEM141 TXLNA MAPKAPK5 CERS2 CHD4 RALGPS1 PCBP4 ABHD4 PAK5 HOMER3 RAD1 SMURF1 LUC7L2 PPARD CTNNAL1 S100A16 NSMCE3 SLC35B2 RBM39 ELOVL1 ELAVL3 TMEM123 POMGNT1 EIF2B3 TFDP1 RYBP SYNGR2 AEBP2 TJP2 GAL3ST1 PTGR3 ARSB OSTF1 MSL2 BMP4 MKRN1 OPALIN BBX PLK3 DOCK4 CSAD MBP ILK TBL1XR1 USP30 LAMP1 BFSP2 FBRS CIAPIN1 PSTPIP2 PDE6D RAB39B SRD5A3 CLN8 RBKS DLL1 NKTR CDK19 SNAPIN AFAP1L1 SNUPN C1QA CRYAB SGPP1 KIF21A RHOF SETDB2 ABCA2 TRIM24 SRSF2 KCTD4 TPD52 DDX52 ACVR2B AFG2B USP36 TNFAIP6 ADSS1 INSC AGPAT4 ASXL2 RAB40C NCOR2 GPR34 NCAM2 BPGM TMEM151A BICC1 ZDHHC7 SCRIB BPNT1 MAP3K3 RPSA SNX18 PIM3 CNKSR3 KANK1 UBE2G1 RRAS2 MTIF2 CHFR TTLL7 VLDLR TIAL1 RNF41 SCARB2 SPOP ARRDC3 ALAD PLD1 ELOVL7 FA2H BLZF1 OGA IL1A NIPA1 SC5D RHOBTB3 GART ALOX5 M6PR HMGCS1 PLPP4 CHMP1B NEDD1 USF2 TGFBR1 MYCBP NFKBIE PARL DAAM1 UBE2F E2F3 USP25 PHYHIPL LLGL1 NIPSNAP3A IL23A PLOD2 GPATCH8 LRRN1 PDLIM2 MTMR7 GPR37 ZBTB43 MAN2B1 ATP6V1G1 OPCML ICMT ANP32B GOLGA7 DUSP16 COG4 MGAT3 ARHGDIA NDRG1 GJB1 SEMA3D CLASRP JAM3 GALNT6 ELL2 RAN HS3ST1 C1GALT1C1 RAB14 PTPRE MIF4GD NLK ATP11A MOB3B KDM1B ATRN ST8SIA3 GNAI1 DUSP11 LCORL ANK3 CDV3 CCNT2 COBL IAH1 ERH NKX2-2 MAST3 FASTKD4 LAD1 DYNLL1 MAPK8IP1 CPOX PHF8 MAPK7 TMEM108 SPATA13 B3GAT1 BLM TBC1D5 NFKBIZ TRIM59 MEX3D ZFAND3 CTSA ELF1 HINT3 MLH3 SYT11 P2RY13 ATP10B MMP2 YEATS2 VMP1 NRDC RBM28 PHLDA1 SH3D19 MAPK6 NMRAL1 GLTP RC3H2 FBXO45 PDGFRA CLDN14 KIF13B REEP3 RAB8B TMBIM4 FZD3 RPS3 CASKIN2 SRPK3 SOX6 SCAMP4 SMAD7 UCKL1 CTPS1 SLC33A2 ABCB10 TDRD7 NSD1 CDC37L1 KCNA1 HEATR5A MAP3K11 AP3M1 PTK2 GADD45A C1QB KAT2B SCCPDH APBB2 ILF2 MON2 RNPC3 TXNL1 DNAJC19 KLHL5 VPS53 ARIH2 DICER1 TSLIG1 RHOA YIF1A EDEM3 MARCKS ANKRD13A NKX6-2 LITAF SEMA4D CLDND1 DEPTOR CCNK REEP5 PES1 EMILIN2 GPX1 GNG4 PSMD6 MTMR2 PAWR GSTO1 RAB31 DDX59 ABTB2 AGAP1 MAG SEMA3E TJAP1 TNIK RAB2B TMEM40 GPLD1 DEPDC1B ACER3 WWP1 TMEM181 KIF5B KTN1 OMG TPST1 COL9A2 SLC43A2 TMEM33 HMBOX1 TRADD PPT2 TWF1 TIMP2 FBXO11 PCOLCE2 IGSF8 ABCC1 STARD3NL NDUFAF2 FBXO36 PPM1L TOR1AIP2 ANLN IARS1 PDE4DIP EHD1 CILK1 LY86 ZFAND5 SCRN1 CDC42EP2 PDHX ACSS2 ZDHHC8 NCAPG2 ARHGAP12 TBC1D15 GLCCI1 GSN BACE2 CYP20A1 ACY3 ITCH IPO13 PRKCQ CSNK1G3 PRICKLE1 PRKCSH TM7SF3 ZFPM1 RBM22 STARD13 STK11IP S1PR5 XAB2 ZSWIM6 CGRRF1 ZDHHC20 PMEPA1 ADAM23 UBE2D1 RDX FMNL2 TMCC2 INTS6 CCNDBP1 NOD1 SF3A2 DCAF7 GRB14 SLC71A1 P2RY12 IDH1 PIK3R3 CPEB2 LDAF1 EML1 CDC40 ZDHHC24 NUDT16L1 MATN2 TCIRG1 TSSC4 ARPC1A COL20A1 SLC26A2 SLC6A9 SYMPK CFL2 DOCK5 ANKRD26 SBF1 SREK1 SEC24C TBC1D8B NPAT RCAN2 MBNL2 RALGDS PUS7 CCNY CYB5B MVD RAB4A NFKBIB PPT1 ORC2 PPP2R2A CHST8 DCP1A GOSR1 DUSP15 ACACA EXOG ELAVL1 NUDCD2 DMRTB1 ZFYVE26 FBXO7 SEL1L EPHB1 NKD1 CSTB CDH10 SEZ6L RTKN FBXL5 ADAMTS4 USP6NL PELI1 KIF1B PACSIN2 CPM BIRC2 WDFY1 ARSG RCBTB1 MATN4 TSPAN2 SLC10A7 PLPP2 LINGO2 PCDH15 SH3GLB1 NFATC2IP PEX3 PAFAH1B1 RNF122 BMP2 BRCA1 PIAS4 EXOC6B NIPAL3 PSKH1 GPR137B SNX5 TTLL5 ACAT2 GRB2 NAV1 ARVCF RAB21 DNAAF5 DOP1B SHISA4 SSPN PEX1 GAL3ST4 FGF7 ELK4 BICD1 ZNF280C HACL2 SOS2 MGP PRKG2 PIGA UBQLN1 RNASEH2C TNFRSF21 GSX1 ATP8A1 SEC13 DSTYK RNF130 APBB1 SLC9A9 CPSF2 ZFP64 CTSK LRRC1 TAPT1 EFNB3 ACTR1A TUBD1 NUDT16 ELOVL4 PCYT1A CDK4 ZNF276 TMEM167A TAF11 ST6GALNAC3 KDM6B DDC RNF43 RABGAP1L SSR2 SRSF6 SRSF11 THBS3 TSPAN12 HACD1 PLEKHG3 PHLDB1 HNRNPAB AIG1 SIRT2 NINJ2 CLN3 COMMD3 QRICH1 PPP1R16B PHF20L1 ITPK1 PDE1C PAK1 NOL8 PLP1 C1QL3 HUWE1 RAD23B NPM3 GNL2 TRUB2 SRD5A1 AGO1 APP LRRC8D DNM3 DHX16 TMEM41B GPC1 STXBP6 ST3GAL6 ANKRD49 SNX30 ONECUT2 FRMD4B LCOR TBC1D20 KLHL20 SEMA4F SLC11A2 IL17RA OSTM1 ADAM12 QDPR GNPNAT1 FUBP3 TMEM14C CCL28 SSR4 LBH SLC25A38 LPAR3 CCNL2 ADIPOR2 NCKAP1L GALNT3 HHIP PTTG1 PRIMA1 GJC2 POP4 PANX1 MYEF2 ELMO1 DIXDC1 IGBP1 BICD2 ARF4 RUSC2 TMEM170A YTHDF3 RAP1GAP YIPF6 TBC1D9B CLIC4 NAT9 FRMD5 PHC3 CD2BP2 ANXA11 CD47 MRPL48 SOX11 STRN TMEM178A ABL1 HADHA CMTM5 RNF13 SLK PDGFRL NUP214 DNM2 RGS3 EAF1 CORO1B CDK2AP1 TBK1 INTS6L SP7 CD81 LSM7 MRPS7 IFNAR2 PIKFYVE MEX3B SLC9D1 MOB3A SPSB1 NUDT4 SLC25A51 WSB2 NFATC3 GP2 RNASEH2B RCVRN ENPP3 BCHE NVL HPS5 SFPQ RHOU ARHGAP35 CNOT6 BRCC3 PCDH7 STOX2 EVI2A GNA12 KIF26A EIF5 ZEB2 PLEKHA2 DYNC1LI2 WNK1 VCAN GAB1 RERE SYDE2 ANKRD28 DDX21 ARIH1 PAK4 CNMD STK10 UBE2J2 MICALL1 SLC8A3 DST SULF2 UBE2E2 EIF4E2 PTPRD ABLIM2 DNAJA2 SNAP23 COMMD4 PLEKHG1 RAD51D RASSF8 SH3BP5 PDE3B NCOA3 XRCC3 RPS27 LBR FAM174A TLE6 PLAAT3 DNAJC17 RIMS2 ME2 CD68 DACT3 PTPN11 BAG1 AUH UVRAG CYFIP2 CEP120 ELFN2 KLHL17 SNX6 PARP1 TMEM62 STYX NGDN ACY1 ROCK1 CAPRIN1 MAPRE2 FBN2 CNTN2 DLG1 TMLHE EIF2S2 HSD17B12 E2F8 PEX2 BNIP3L NUDT8 FBXO32 CRLF3 RGS16 LAPTM5 DAZAP1 BRWD3 METTL4 SUSD4 EIF3F SLC29A3 TMOD2 FARP2 CLGN PTPRO KLHL4 TRPM7 ALDH3B1 SLC39A3 SCAF11 CAP1 SRP19 MAN1A2 ENOPH1 SYNPO YY1 MAP2K5 LZTFL1 SPATA6 MGLL CSNK2A1 CCNJL VAT1 NARF PIGQ SMARCA5 SLC4A2 PSMD11 SLC44A1 HIPK2 GNPAT CCDC134 ZC3H7A MBD5 UNC5B ATP2C1 DCUN1D1 VPS8 CHUK RPGRIP1 DAPK2 SCFD1 IMP3 HEATR3 NRAS GKAP1 USP48 STAM2 NPC1 TMPRSS5 SLC25A1 ADAM9 SLC71A2 MTAP GFOD1 IDI1 TIRAP ZCRB1 ARFIP1 PCGF3 TAP2 CDH6 KIF5A TALDO1 PAFAH1B2 SYTL2 BRDT GPR155 RNF141 EFS SIRT7 MBIP WDR41 MAN1C1 GNG12 MRPL54 WDR70 RNPEPL1 GPR62 MAP3K7 GFRA1 GNPTAB ARL2 JMJD1C BRAF ELMOD2 STT3A GGPS1 SHKBP1 ABHD5 ERI1 TNKS2 HERPUD2 GBA1 LIMA1 SDF2L1 SRCIN1 CHD7 ACSL3 TRAK2 LIG3 CDK14 DPYD HAPLN2 SGK1 GAS7 EDEM1 LIMS2 PFN1 MTF1 PCDH9 POLE3 FBP1 TMOD1 LRRC42 CLCN5 PRRC1 GADD45GIP1 PCNX1 ORMDL1 SLU7 PIGF S100B ITGB7 ETV6 MIA2 MITF PICALM THNSL2 RAP2A STX2 TMEM182 ZNF445 BCAT1 COQ2 AMD1 OTUD7B EPN2 MAP6D1 PALS1 RAB33A MAL MRPL24 PDE8A TMEFF1 DNAJB12 STARD3 NCBP2 PDGFA FEZ1 TGFA GRIK5 PSMB6 KIF13A WLS STAMBP CDC7 UBL3 CTR9 DNAJC11 KLHL2 PIP4K2A ELOVL6 SLC50A1 MVK SERINC5 DTX1 NOLC1 SLCO3A1 PIP4P1 NCAM1 SRP54 COPA DOCK10 ZBTB7B SYNGR1 OSBPL1A LZTS2 EHHADH SLC35A3 TLE2 ZDHHC9 RFTN1 EHD4 LRRC61 ST7L PRPF40A SYNJ2 CATSPER2 DMRTA1 MED31 TOMM20 CERS5 ARL8B STX17 TIMM10B BCL7A PNPT1 GPR176 USP16 CLK4 RPS12 STEAP2 CDK5 TRIP11 ANKRD39 ENTPD7 FAIM MARCKSL1 DUSP10 HCCS CEMIP2 OLIG2 MICU2 HADH SCFD2 MPPE1 TIMM17A CLIP3 FKTN SEC62 RPP30 PXN SLC27A4 ILF3 PROX1 OLIG1 SLC24A2 KIF1A FGFR1OP2 EFNA1 PLEKHJ1 FBXO28 FRMD4A SPTLC1 TMEM87B DIABLO TBC1D16 CAPZA1 PLEKHF1 JPH1 QKI ADIPOR1 CDYL NFE2L3 ATG4A FYN C1GALT1 MTA3 LAMP2 IPPK KLK6 CCDC86 GOLGA4 ZZEF1 SPHK2 RNF7 NDEL1 NRXN1 CARHSP1 TMEM63A TRIO PLCL1 RSF1 TSPAN15 LYSMD3 TESK2 GIPC1 SEMA6A ELOA EN2 SPAST TMED10 DCT GNB4 PDK1 JARID2 BCAS1 SEMA5A LMTK1 HSD17B7 PHACTR3 ITSN2 VANGL1 SHC4 CLN5 USP20 RBPJ CRTAC1 GNG7 VPS36 AMOTL2 FAABTP PLEK STMN4 KMT5A DIP2B ATPAF1 VPS37A CDS2 ITGB1 LSS DLGAP2 TNNI1 MYO1D SIAH2 INTS4 ASAH2 TMEM163 GPHN SGO2 LHFPL3 MRPL36 ZFP62 MTMR4 JDP2 UBE2I PSAT1 PLEKHB1 METTL8 CYP27A1 APPBP2 TCF25 ATP8B1 POU3F1 JMY LMF1 CYP51A1 BMI1 OSBP NPB HMG20A DYNLL2 CREBZF SLC6A8 SLC15A4 RPP40 MOG TAF9B UBE2J1 SPECC1 CXCL12 CDK18 USP39 H2AJ MATN1 RPL14 LPGAT1 CERCAM MAP4K5 PLLP ABCB4 NCALD INTS2 PPP2R5C CWC15 YWHAQ PSME4 KBTBD3 PLCG2 WIPF1 DPY19L1 PADI2 GJE1 ARHGAP23 TFB1M FOXK1 CYB5A SEMA4C EIF5A2 DSCAM BAZ2B RIOK3 ENTR1 WARS1 SNX13 WAPL LATS2 SYNRG EIF4A1 CDR2L UFD1 ADAMTSL4 HEXB ENPP6 NUTF2 DHFR UBE4A MXD1 DPYSL2 RC3H1 SEC23B GNG11 CDADC1 SPART MRPL20 PPP1R3E CENPQ TMEM98 MAP1A POFUT3 PAM FUBP1 YWHAE THSD4 TFDP2 RBM41 ASNSD1 SCAF8 FOXN3 PDCD6IP TCF12 SAMD8 ASB1 SLC26A11 BMP2K GATM SNX15 GMCL1 RND2 SGCB S100A6 CDH11 MTHFSD DUSP28 CCL3 PAN2 URM1 NF2 ARHGAP17 ADD1 NFASC RAMP2 ACTL6A FZD5 DGAT2 ZBTB24 SFTPC DEGS1 USP18 EHD3 TPD52L2 NHLRC2 CPSF6 SOX10 RIOK2 SLC1A1 LPCAT2 HDAC1 ANAPC1 IRX1 SRP14 PLEKHA8 PUS7L SFT2D3 STK39 LARP6 IL12RB1 CEP85 TMBIM1 MEGF9 GMPR2 INPPL1 TSHZ1 ANO4 TNKS LRRTM2 FRYL LIPA WASF2 TSPAN17 SRSF9 DYNC1LI1 LSM14A VKORC1 SNX1 NKIRAS2 LTV1 CLDN11 PCP2 FKBP9 JOSD2 CACNB4 TAF1D PPP1R14A ENPP4 RAB32 TADA1 KDM6A VPS4B PCYT2 ERO1A RPIA THSD7A RBM4B SCHIP1 RHOG PLA2G4A CAPN5 PIP5K1A MORF4L2 PACS2 SLC31A2 TXNDC17 P2RX4 MOBP SH3GL3 CADM4 NRM HAUS2 CYLD RNF128 QPCT SLC25A15 RPS6 ASXL3 DBNDD2 ZBED4 SORCS1 FGD3 GTF3A RP9 CSF1 SLAIN1 DNAJA4 NEMF RALY BAZ1A CNTN1 EPS15 PLXNB3 DNAJC24 PDZD8 DUSP9 R3HDM1 ERBB4 SCAMP2 LTO1 FKBP1A BZW1 DUSP19 SV2A ADAM19 CASK FECH PPP1CB MSTO1 TBC1D10B FBXW2 ATF6 DUSP7 GTF2F2 NCOA2 HR GPR17 COMMD9 TBCD DOCK9 TM2D3 H3C1 CTBP1 MTHFD2 TTYH2 POLR2J RAPGEF5 BACE1 CDC42SE2 EPCAM BET1 TBCCD1 FIGN NUDT18 SCAMP5 RASGEF1B COL11A2 SOX8 ITGB8 FDPS ZNRF1 TLN1 FIGNL1 FNTB SCN8A GPSM2 ORMDL2 PPP3CB ANKRD44 ACAP2 RNASEH1 ZYX MACROH2A2 FSCN1 UBR2 PARVB APOD LHFPL2 STARD9 PTP4A1 DNASE2 CUX2 RNF44 PABPC1 CYTH2 TCP11L2 TMTC2 MRPS26 LDB3 EIF2AK1 LDLR GINS4 CTSL EZH2 FRG1 CALD1 APOOL CC2D1B STXBP2 DCTN4 CEP97 MED30 FNIP1 HOOK3 S100A13 CTSS FPGT SAMD4B CDCA8 TPM1 MLLT10 RBBP4 KLC1 GPD1 DCPS LGI3 PVR ARL5B ENDOD1 SCD AGO3 PTPRJ SHROOM3 ANKIB1 ZFP14 HMBS DOCK6 PLEKHA1 PPFIBP1 NPC2 VBP1 APH1A CYB5D2 GRHPR RASL12 PYCR1 PAPSS1 MCAM TRIM13 CASR PPP1R13L APLP1 PAF1 YPEL2 TM9SF3 KLF13 GTF2F1 EFHD1 SFT2D1 SUSD5 CYTH1 GAMT ARHGEF2 TMEM106B TNS3 HIRIP3 SYNCRIP THOC6 QSOX2 BMF PLEKHH1 SLC35A4 DNAJC16 ZNF292 CHN2 GMFB VPS54 RAPGEF1 DLL3 MAP4K4 PDK3 PRDX2 ADI1 PKP4 COL9A3 DIP2A PLAT CD9 MOSPD2 HMOX2 BMP1 CCNYL1 SOCS6 DSCAML1 FTH1 UBOX5 ADAMTS2 SIK2 CPD HIP1R PRKDC STIMATE PLOD3 ASPA NINJ1 EPC1 GYG1 PANK3 TMEM117 BIN1 TUT4 PDE4B RER1 MCTS2 CDON TRIP4 GALNT10 GSTP1 SGCE ENTPD5 L3MBTL2 IQCE FAH PATZ1 RBM3 TMCC3 DUSP26 WDR26 GRIA4 CHMP2A PYCR2 HERC5 ITPR2 AGPS GAS2 ARHGEF10 ERBB3 TRIM36 RIOX2 ARPC1B WDSUB1 SGK2 EPRS1 MAPRE1 POLR3E DOT1L WRAP53 LEPROT KCNQ1 LSM3
Column: 13073_2023_1207_MOESM2_ESM.xlsx-Cahoy_et_al-Oligodendrocytes_Cahoy_et_al

Paper: PMC10337060 (part 1 of 5)
